Paper: PMC12765843
Gene lists read by software from the paper's tables and supplementary files (Rummagene). Names were converted to human gene symbols, whatever the organism studied; row order is not kept.

Column: mmc1.pdf-31-Upreg; mmc10.pdf-66-Upreg
Genes (19): GLUL NCOA4 RRAD XIRP1 ERRFI1 MDM2 SERPINE1 CCN2 JUNB CDKN1A MDM4 TP53 ARC SNED1 PEG10 CDKN1C TNFRSF10D BAIAP2 ATF3

Column: mmc1.pdf-31-Downreg; mmc10.pdf-66-Downreg
Genes (20): ASB8 BRD3 BRD4 MARCHF7 MID1IP1 SOX18 BHLHE41 NABP1 SOX9 SINHCAF AMD1 XPA SLX9 SURF6 NSA2 RRS1 CCDC137 BRD2 SCNM1 ZCCHC9

Column: mmc1.pdf-31-Upreg_1; mmc10.pdf-66-Upreg_1
Genes (17): SRXN1 MDM2 POLG2 ATF3 DDIT4L RIPOR2 HMOX1 TXNIP SCN2B JPT1 GLYATL1 BASP1 KLHL21 RSRP1 EFNB2 NR1D1 PEG10

Column: mmc1.pdf-31-Downreg_1; mmc10.pdf-66-Downreg_1
Genes (17): FAM181B DONSON PDGFC REXO4 ADAM12 ADAMTS1 PDGFRA ADAMTS4 BRD3 RNF130 BRD4 BRD2 G2E3 ELN FURIN IGSF3 PRRX1
